Paper: PMC12166640
Gene lists read by software from the paper's tables and supplementary files (Rummagene). Names were converted to human gene symbols, whatever the organism studied; row order is not kept.

Column: 13072_2025_Article_595.nxml-Table_1-Gene
Genes (9): RHOF CRMP1 GSTP1 HOXA5 AKR1B1 RASGRF2 VHL BNIP3 PAX6
